Source: Rummagene, which extracts columns of genes from supplementary tables. Genes are given as human symbols even where the study used another organism, and not in the table's order.

Genes (7): CISH, IARS1, INS, INSR, IRS1, SLC2A4, TNF
Column: 12859_2018_Article_2200.nxml--Entity
Caption: The type 2 diabetes mellitus pathway consists of 25 genes, **1**  Entities belonging to the paths connected to insulin resistanceADIPOGLUT4INSINSRIRS1IRSPI3KSOCSERKTNF-alpha

Paper: PMC5998757
